Gene lists read by software from the paper's tables and supplementary files (Rummagene). Names were converted to human gene symbols, whatever the organism studied; row order is not kept.

Genes (147): AFF1 AR ATF3 BACH2 BATF BCL11A BCL3 BCL6 BCOR BDP1 BHLHE40 BRD4 BRF1 BRF2 CBFB CBX2 CBX8 CCNT2 CDK7 CDK9 CDX2 CEBPA CEBPB CHD1 CREBBP CTCF E2F1 E2F4 E2F6 EGR2 ELF1 ELK4 EP300 ERG ESR1 ESR2 ETS1 EZH2 FLI1 FOS FOSB FOSL2 FOXA2 FOXP2 GABPA GATA1 GATA2 GATA3 GATA6 GFI1B GTF2B HDAC1 HDAC2 HMGN3 HNF4A HSF1 IKZF1 IRF1 IRF2 IRF3 JUN KDM1A KDM4A KDM5B KDM5C KMT2A LMO2 LYL1 MAFK MED1 MED21 MEF2A MEIS1 MYB MYC MYH11 NANOG NCOA3 NCOR1 NCOR2 NFE2 NFYA NFYB NOTCH1 NR2C2 NR2F2 NR3C1 NSD2 PGR PHF8 PML POLR2A POLR3A POU2F2 POU5F1 PPARGC1A RAD21 RARA RARG RBBP5 RBPJ REST RNF2 RUNX1 RUNX1T1 RUNX3 RXRA SAP30 SETDB1 SIRT6 SIX5 SMAD1 SMAD3 SMARCA4 SMARCC1 SMARCC2 SMC1A SMC3 SOX2 SP1 SPI1 SRF STAG1 STAT1 STAT2 STAT3 SUPT20H SUZ12 TAF1 TAL1 TBP TCF12 TCF3 TCF7L2 TFAP2A TP53 TRIM24 USF2 VDR WRNIP1 YY1 ZBTB33 ZNF143 ZNF217 ZNF263 ZNF274 ZZZ3
Column: 41467_2020_16214_MOESM6_ESM.xlsx-low_fdr01-antibody; 41467_2020_16214_MOESM6_ESM.xlsx-high_fdr01-antibody
Caption: We next identified critical differences in the chromatin landscape between GCTM-**2**  Supplementary Data 2

Paper: PMC7229198
